Paper: PMC6839273
Source: Rummagene, which extracts columns of genes from supplementary tables. Genes are given as human symbols even where the study used another organism, and not in the table's order.

Column: ABR-8-63.nxml--HDAC
Caption: in PDAC. The function and expression of individual HDACs in PDAC are shown in **Table 3**  Function and expression of individual histone deacetylases in pancreatic ductal adenocarcinomaHDAC1Contains a SNAIL recruited repressor complex that controls EMT, E-cadherin expression, and metastasisHDAC2Mediates resistance toward DNA-damage induced apoptosis by controlling expression of the pro-apoptotic BH3-only protein NOXAHDAC3HDAC6HDAC7
Genes (5): HDAC2, HDAC3, HDAC6, HDAC7, HDAC1
